Gene lists read by software from the paper's tables and supplementary files (Rummagene). Names were converted to human gene symbols, whatever the organism studied; row order is not kept.

Genes (7): ACACB FASN GAPDH GATM MCCC2 MRPL12 PDK4
Column: ol-31-02-15419.nxml-Table_I-Genes

Paper: PMC12709149
